Paper: PMC11850896
Gene lists read by software from the paper's tables and supplementary files (Rummagene). Names were converted to human gene symbols, whatever the organism studied; row order is not kept.

Column: 41467_2025_56991_MOESM1_ESM.pdf-1-PRDM1_20; 41467_2025_56991_MOESM2_ESM.pdf-2-PRDM1_20
Genes (10): PRDM11, PRDM15, PRDM2, PRDM13, PRDM8, PRDM14, PRDM4, PRDM10, MECOM, PRDM16

Column: 41467_2025_56991_MOESM1_ESM.pdf-1-PRDM1; 41467_2025_56991_MOESM2_ESM.pdf-2-PRDM1
Genes (12): PRDM11, PRDM14, MECOM, PRDM5, PRDM2, PRDM15, PRDM12, PRDM10, PRDM8, PRDM13, PRDM4, PRDM9

Column: 41467_2025_56991_MOESM2_ESM.pdf-6-SEPTIN3
Genes (12): SEPTIN11, SEPTIN10, SEPTIN9, SEPTIN1, SEPTIN2, SEPTIN12, SEPTIN8, SEPTIN4, SEPTIN7, SEPTIN5, SEPTIN14, SEPTIN6
